Paper: PMC7698527
Source: Rummagene, which extracts columns of genes from supplementary tables. Genes are given as human symbols even where the study used another organism, and not in the table's order.

Column: ijms-21-08680.nxml--Gene
Caption: A heat-map represents the intensity of changes in the differentially expressed proteins (Figure 1; **Table 1**)  List of differentially expressed proteins in the CSF of sALS cases compared with age-matched controls using SWATH acquisition on liquid chromatography-tandem mass spectrometry (LC–MS/MS)HBBCHGAE7ERL8CLCC1K7ERG9TECRARHGAP4FUCA2A0A0A0MRJ7NCK1MTMR5COR1CITAVPAAF1ITALMCA3KPCDTHADANHLC2PLSIRFA2MRPS2GSTP1PITH1IFIT1H7C3C4MGAT2AFF4PGPAEBP1PSMG2RAB8AS10A6A0A2R8Y891LAMP1FXRD2SDF1A0A0A0MS87MGPA0A1B0GVW0STX12AT2B4PSDEPCMT1CH082AAASA0A1B0GUA3OLFL3TAGLNAA15J3KPF0
Genes (27): FUCA2 RAB8A MGAT2 ARHGAP4 SBF1 STX12 TECR NAA15 HBB AEBP1 PSMG2 AAAS PAAF1 CLCC1 MRPS2 PCMT1 THADA S100A6 GSTP1 LAMP1 NCK1 PGP AFF4 CXCL12 IFIT1 MGP CHGA
